Paper: PMC6861248
Source: Rummagene, which extracts columns of genes from supplementary tables. Genes are given as human symbols even where the study used another organism, and not in the table's order.

Column: 41419_2019_2114_MOESM1_ESM.docx-0-Gena_name
Caption: used as an endogenous reference. Primer sequences used are listed in the Supplementary Table **S1**  supplementary (method, Table S1–3)
Genes (21): CCL2 CCL26 CCL7 CXCL1 CXCL3 CXCL6 FILIP1 GRK3 IL6 MMP16 MMP2 MUSK OPHN1 PPP1R12B RAB33A RAB39B SKIL SPAST SYDE2 TGFB1I1 TPPP3
